Paper: PMC8866527
Source: Rummagene, which extracts columns of genes from supplementary tables. Genes are given as human symbols even where the study used another organism, and not in the table's order.

Column: 41467_2022_28508_MOESM3_ESM.xlsx-Fig_3-Unnamed_6
Genes (14): IFI27 IFI44L IFI6 IFIT1 IFIT2 IFIT3 IFITM1 IFITM3 ISG15 LY6E MT2A MX1 RSAD2 SIGLEC1

Column: 41467_2022_28508_MOESM3_ESM.xlsx-Fig_3-Unnamed_11; 41467_2022_28508_MOESM3_ESM.xlsx-Fig_3-Unnamed_16
Genes (9): IFI44 IFI44L IFI6 IFITM1 ISG15 LY6E MX1 MX2 XAF1

Column: 41467_2022_28508_MOESM3_ESM.xlsx-Fig5-Unnamed_56; 41467_2022_28508_MOESM3_ESM.xlsx-Fig5-Unnamed_61
Genes (7): AREG CD83 EGR3 EREG HBEGF IL1RN TMEM176B

Column: 41467_2022_28508_MOESM3_ESM.xlsx-Fig_6-Unnamed_1; 41467_2022_28508_MOESM3_ESM.xlsx-Fig_6-Unnamed_8
Genes (36): IFI16 IFI27 IFI27L1 IFI27L2 IFI30 IFI35 IFI44 IFI44L IFI6 IFIH1 IFIT1 IFIT2 IFIT3 IFIT5 IFITM1 IFITM10 IFITM2 IFITM3 IRF2 IRF2BP1 IRF2BP2 IRF3 IRF5 IRF7 IRF8 IRF9 ISG15 ISG20 ISG20L2 LY6E MT2A MX1 MX2 RSAD2 SIGLEC1 XAF1

Column: 41467_2022_28508_MOESM3_ESM.xlsx-Fig_6-Unnamed_3; 41467_2022_28508_MOESM3_ESM.xlsx-Suppl_Fig_8-Unnamed_6
Genes (42): IFI16 IFI27 IFI27L1 IFI27L2 IFI30 IFI35 IFI44 IFI44L IFI6 IFIH1 IFIT1 IFIT1B IFIT2 IFIT3 IFIT5 IFITM1 IFITM10 IFITM2 IFITM3 IFITM5 IRF1 IRF2 IRF2BP1 IRF2BP2 IRF2BPL IRF3 IRF4 IRF5 IRF6 IRF7 IRF8 IRF9 ISG15 ISG20 ISG20L2 LY6E MT2A MX1 MX2 RSAD2 SIGLEC1 XAF1

Column: 41467_2022_28508_MOESM3_ESM.xlsx-Fig_6-Unnamed_5; 41467_2022_28508_MOESM3_ESM.xlsx-Fig_6-Unnamed_53
Genes (41): IFI16 IFI27 IFI27L1 IFI27L2 IFI30 IFI35 IFI44 IFI44L IFI6 IFIH1 IFIT1 IFIT2 IFIT3 IFIT5 IFITM1 IFITM10 IFITM2 IFITM3 IFITM5 IRF1 IRF2 IRF2BP1 IRF2BP2 IRF2BPL IRF3 IRF4 IRF5 IRF6 IRF7 IRF8 IRF9 ISG15 ISG20 ISG20L2 LY6E MT2A MX1 MX2 RSAD2 SIGLEC1 XAF1

Column: 41467_2022_28508_MOESM3_ESM.xlsx-Fig_7-Unnamed_22; 41467_2022_28508_MOESM3_ESM.xlsx-Suppl_Fig_9-Unnamed_1
Genes (21): CXCL10 CXCL11 EPSTI1 GBP4 HERC5 IFI44 IFI44L IFI6 IFIT1 IFIT2 IFIT3 ISG15 MX1 MX2 OAS2 OASL RIGI RSAD2 SAMD9L USP18 XAF1
